Paper: PMC8728089
Source: Rummagene, which extracts columns of genes from supplementary tables. Genes are given as human symbols even where the study used another organism, and not in the table's order.

Column: DataSheet_1.csv--gene
Caption: We then annotated the resulting cluster. First, we found the top 10 significant markers (**Supplementary File 1**)  Click here for additional data file
Genes (101): ACKR3, ADAM12, ANGPTL7, AOPEP, APCDD1, APOD, APOE, ASPN, BGN, C11orf96, C3, CAV1, CCL19, CCL2, CCN5, CD9, CFD, CFH, CLDN1, COCH, COL11A1, COL12A1, COL15A1, COL18A1, COL1A1, COL1A2, COL3A1, COL5A1, COL5A2, COL6A5, COMP, CPE, CRABP1, CRYAB, CST3, CTHRC1, CTSC, CXCL12, CXCL3, CYP1B1, DCN, DNAJB1, DPEP1, DPT, ECRG4, EDNRA, EFEMP1, ELN, EMID1, F13A1, FAM180B, FBLN1, FGFBP2, FN1, GADD45G, GGT5, GPX3, GSN, HSPA1A, HSPA1B, HTRA1, ID1, ID2, IGFBP2, IGFBP4, IGFBP5, IGFBP6, IGFBP7, ITGA6, ITIH5, LOX, LUM, MDK, MMP11, MT1A, NR2F2, OLFML2A, PCSK1N, PDGFRL, PI16, PLA2G2A, PLPP3, POSTN, PRSS23, PTGDS, RAMP1, SFRP1, SFRP4, SLPI, SMOC2, SOCS3, SPARC, TAGLN, TGFBI, THBS4, TIMP3, TM4SF1, TNMD, TNN, TNXB, VCAN

Column: DataSheet_3.csv--Gene
Caption: different states. The top 5 most significant markers of each State are shown in **Supplementary File 3**  Click here for additional data file
Genes (24): APOD, ASPN, CCL19, CCL2, CCN5, CFD, CFH, COL3A1, COMP, CXCL14, CXCL2, CXCL3, FBLN1, FN1, GSN, IGFBP2, IGFBP7, OLFML2A, PI16, PLA2G2A, POSTN, RGS16, SLPI, SOD3
